Paper: PMC10675775
Source: Rummagene, which extracts columns of genes from supplementary tables. Genes are given as human symbols even where the study used another organism, and not in the table's order.

Column: nutrients-15-04707.nxml--Unnamed_0
Caption: to serum 7αC4 levels in separate conditions (before and after AD and HD intake). **Table 4**  Proteins present in the serum showing Spearman correlations with 7αC4 in before and after dairy conditionsSERPINA7IGLV2-8IGKV3-20SERPINA6KNG1IGKV1-12APOECFIAPOC1LUMC3IGHV3-15CNDP1APOL1TFF10CLUIGFALSIGHV6-1APOBAMBPITIH3EFEMP1GCSHBGIGKV1D-16IGHV3-23IGHG1IGKV1-16ECM1CA1HBDAPOA4AZGP1ITIH4APOC3C1RIGFBP3PCYOX1FGACLEC3BC8BC8GB2MIGLV8-61ATRNPROCIGLV1-40LCATC6FCN2HGFACFETUBSERPINA10CPC9CD14CFDPPBP
Genes (48): AMBP, APOA4, APOB, APOC1, APOC3, APOE, APOL1, ATRN, AZGP1, B2M, C1R, C3, C6, C8B, C8G, C9, CA1, CD14, CFD, CFI, CLEC3B, CLU, CNDP1, CP, ECM1, EFEMP1, F10, FCN2, FETUB, FGA, GC, HBD, HGFAC, IGFALS, IGFBP3, ITIH3, ITIH4, KNG1, LCAT, LUM, PCYOX1, PPBP, PROC, SERPINA10, SERPINA6, SERPINA7, SHBG, TF
